Paper: PMC13782357
Source: Rummagene, which extracts columns of genes from supplementary tables. Genes are given as human symbols even where the study used another organism, and not in the table's order.

Column: 13402_2026_1281_MOESM1_ESM.xlsx-S3-Supplementary_Table_3_Identification_of_MGAT4A-regulated_genes_using_virtual_knockout_and_correlation_analysis
Genes (5): ATP1B3, FKBP11, LUZP1, PRF1, TP53BP2

Column: 13402_2026_1281_MOESM1_ESM.xlsx-S5-Supplementary_Table_5_Spearman_correlation_analysis_between_MGAT4A_expression_and_key_pathway-associated_genes_in_CD8_Trm_cells
Genes (99): ACTG1, CASP8, CD28, CD55, CD99, CTLA4, DAP3, GZMB, HLA-A, HLA-C, HLA-DPB1, HLA-DRA, HLA-DRB1, HLA-E, HLA-F, ICAM3, IFNAR1, IL6ST, ITGA4, ITGAV, JAML, MRPL15, MRPL16, MRPL19, MRPL2, MRPL21, MRPL22, MRPL23, MRPL27, MRPL34, MRPL39, MRPL40, MRPL41, MRPL43, MRPL52, MRPS18A, MRPS18B, MRPS2, MRPS26, MRPS30, MRPS31, MRPS34, MRPS9, MX1, NFKBIA, PDCD1, PIK3R1, PRF1, PRKCA, PTPRC, RACK1, RELA, RPL10, RPL10A, RPL11, RPL12, RPL13, RPL14, RPL15, RPL18, RPL18A, RPL19, RPL22L1, RPL23A, RPL24, RPL27A, RPL29, RPL3, RPL34, RPL36A, RPL39, RPL4, RPL41, RPL5, RPL6, RPL7A, RPL8, RPL9, RPLP0, RPS16, RPS18, RPS19, RPS2, RPS20, RPS26, RPS27L, RPS28, RPS3, RPS3A, RPS4X, RPS5, RPS6, RPS7, RPS9, RPSA, RSL24D1, SNTA1, STAT1, STAT2
